Paper: PMC3717498
Gene lists read by software from the paper's tables and supplementary files (Rummagene). Names were converted to human gene symbols, whatever the organism studied; row order is not kept.

Column: ncomms3124-s3.xls-Sheet1-Supplementary_Data_2_Empirical_support_for_predicted_cancer_targets; ncomms3124.nxml--Cancer-related_genes
Caption: Supplementary Data 2Empirical support for predicted cancer targets
Genes (15): SEPTIN9, SMAD4, PIK3R1, EZH2, PBRM1, FANCC, MED12, FANCF, PIK3CA, RPN1, HDAC1, CCNE1, H4C9, MSI2, CREBBP

Column: ncomms3124-s3.xls-Sheet1-Unnamed_2; ncomms3124.nxml--Predicted_target_genes_with_empirical_evidence_essential_in_cancer_cell_non-essential_in_normal_cell
Caption: Supplementary Data 2Empirical support for predicted cancer targets
Genes (13): KAT2B, VWA8, H3-3A, ESR1, MED14, JUND, TLE1, SKP1, EED, MAGT1, NAA38, DENR, ACTG1

Column: ncomms3124-s3.xls-Sheet1-Unnamed_6
Caption: Supplementary Data 2Empirical support for predicted cancer targets
Genes (5): USP45, SEPTIN11, FANCB, ATAD2, FAAP100
